Gene lists read by software from the paper's tables and supplementary files (Rummagene). Names were converted to human gene symbols, whatever the organism studied; row order is not kept.

Genes (50): LZTR1, CELF1, NUTM2D, CLEC4A, ZNF100, TMEM231, CHCHD2, KIZ, C6orf52, GMEB2, ZNF577, CNN3, TRAPPC5, MICOS13, AGAP9, CILP2, RPS5, ANKRD36, ORC6, PRSS2, SPATA3, DENND1B, RGL4, CDKL4, PCYT1A, PTPN20, RPLP2, PDHX, RPL35, CAPS, CATSPERZ, BLOC1S1, C20orf144, RPL8, MTCH2, RPS29, WDR38, EEF1G, RPS15A, RPL37A, STARD10, H2BC1, RPL13A, CNN2, RPS18, WDR53, GLUD1, PHF11, ZNF563, PGAM2
Column: JEZ-337-15-s001.docx-2-Gene
Caption: PRM2, which are more highly expressed compared to other genes among sense reads (Tables **S1**)  Supporting information  Click here for additional data file

Genes (48): ZNF430, ZNF844, MMP23B, USPL1, PATE4, ALLC, TNP2, ZNF570, RNFT1, ARF6, MUC15, FBXW9, R3HDM4, SUMF2, SPAG4, RMI2, ZNF257, TIMM10, SAFB2, VPS4A, TMEM259, LRRC17, RAB3B, SLC44A3, ATP13A1, PRM1, SNTB2, TNPO2, PRM2, CDIP1, PKN3, SLC2A2, DNAAF2, TBC1D13, CRHBP, PRR22, CSPG4, ROMO1, TNP1, RNF115, CLEC16A, ZNF713, PPP1R3D, ZNF429, NXPE1, SIN3A, CATSPERD, PBX4
Column: JEZ-337-15-s001.docx-3-Gene
Caption: PRM2, which are more highly expressed compared to other genes among sense reads (Tables **S1**)  Supporting information  Click here for additional data file

Paper: PMC8671153
